Paper: PMC10163238
Gene lists read by software from the paper's tables and supplementary files (Rummagene). Names were converted to human gene symbols, whatever the organism studied; row order is not kept.

Column: 41398_2023_2397_MOESM4_ESM.xlsx-All_Upstream_Regulators-Upstream_Regulator
Caption: (excluding exogenous toxicants, drugs, and reagents) were ranked in order of significance (Data File **S3**)  Supplementary Data File S3
Genes (1002): ABCA1 ABCB4 ACE ACE2 ACHE ACKR3 ACP1 ACSL4 ACTN4 ACVR1 ACVR1C ADAM10 ADAM12 ADAM17 ADAMTS13 ADAMTS18 ADAMTS5 ADCYAP1 ADH5 ADIPOQ ADIPOR1 ADM ADM2 ADORA2A ADRB1 ADRB2 AEBP1 AFM AFP AGER AGR2 AGT AGTR1 AGXT AHCTF1 AHR AIF1 AIMP2 AIP AIRE AKT1 ALDH1A2 ALG10 ALG5 ALG6 ALG8 ALK ALOX12 ALYREF AMOT AMOTL1 AMOTL2 ANGPT1 ANGPT2 ANKS1A ANXA1 AP3M2 APC APLP2 APOE APOM APP AQP1 ARAP1 ARHGAP24 ARHGAP31 ARHGAP5 ARHGDIA ARHGEF17 ARHGEF28 ARRB1 ARRB2 ARSB ASCL1 ASXL2 ATF4 ATG7 ATIC ATN1 ATP1A2 ATP2B2 ATP8A2 B4GALNT1 BAG6 BAP1 BATF2 BCL2 BCL2L1 BCOR BDKRB2 BDNF BGN BIRC5 BLOC1S5 BMAL1 BMP1 BMP10 BMP2 BMP4 BMP6 BMP7 BMPR2 BMX BOC BRAF BRD2 BRD4 BTBD7 C1QA C3AR1 C5AR1 C9 CACNA1C CALCA CALR CAMK4 CASZ1 CAV1 CBFB CBL CCL1 CCL2 CCL7 CCN1 CCN2 CCN3 CCN5 CCR1 CCR2 CD163 CD247 CD36 CD38 CD4 CD44 CD81 CD82 CDC42 CDK5R1 CDKN1B CDKN2A CDON CEBPA CFB CHADL CHMP6 CHRM1 CHRM3 CHUK CKAP4 CLDN7 CLEC11A CLK1 CLK4 CLOCK CMA1 CNR1 CNTF CNTNAP2 COL14A1 COL18A1 COL1A1 COL1A2 COL4A3 COL5A1 COL9A1 COLGALT1 COLQ COMMD5 COMMD9 COMP COP1 COX7A2 CPE CPLX1 CPLX2 CR1L CREB1 CREBBP CREM CRH CRTAP CRTC1 CRY1 CRY2 CRYAB CSF2 CTBP1 CTNNB1 CTSG CUL3 CX3CL1 CX3CR1 CXCL12 CXCL5 CXCL8 CXCR4 CYBB CYP11B1 CYP46A1 DAG1 DAXX DBH DCN DDIT3 DDR1 DDR2 DEGS1 DGKE DHCR24 DHH DICER1 DIRAS3 DKC1 DLC1 DLG4 DMD DNAH8 DNAJA4 DNAJC3 DNM2 DOCK3 DPP3 DPP4 DRD1 DRD2 DRD3 DSCAM DSCAML1 DSP DSPP DTNBP1 DYNLRB1 EAF1 EAF2 EDN1 EDNRA EFEMP1 EFEMP2 EGF EGFR EGR1 EGR2 EHF EIF2B5 EIF4E2 ELF3 ELK3 ELOVL3 EMX1 EN1 ENC1 ENG ENTPD2 ENTPD5 EOMES EPAS1 EPGN EPHB1 EPHB4 EPRS1 ERBB2 ERBB3 ERBB4 ERF ERG ESR1 ESR2 ESRRA ETV5 EZH2 EZR F10 F2 F2R F3 F7 FA2H FAIM2 FAS FBLIM1 FBLN2 FBN1 FBXO25 FCHSD2 FEV FGB FGF1 FGF10 FGF14 FGF2 FGF21 FGF23 FGF4 FGF7 FGF8 FGF9 FGFR1 FGFR2 FGFR3 FGFR4 FKBP10 FKBP5 FKRP FLCN FMR1 FN1 FOS FOSB FOSL1 FOSL2 FOXA1 FOXA2 FOXC1 FOXD1 FOXK2 FOXO1 FOXO3 FOXO4 FREM2 FRZB FST GAB2 GABBR1 GABRG2 GAD1 GAK GATA4 GATA6 GBX2 GDF10 GDF11 GDF15 GDF2 GDF3 GDF9 GDNF GHRL GIP GIPC1 GJA1 GLI1 GLI3 GLIS2 GMNN GNA12 GNAQ GNAS GNRHR GPHA2 GPHB5 GPR4 GPR87 GPX6 GRAP GREB1 GREM1 GRIN1 GRIN3A GRIP1 GRN GSN GSTO1 GSTZ1 GTF2I H2AX HAND2 HAO1 HAX1 HCAR1 HCRT HDAC1 HDAC2 HDAC4 HDAC5 HDAC6 HDAC8 HDGF HGF HGS HIC1 HIF1A HIPK2 HLTF HMG20B HMGA1 HMGB1 HMGCR HMOX1 HNF1B HNF4A HNRNPA2B1 HOXA10 HOXA11 HOXA4 HOXA5 HOXB5 HOXC4 HOXC6 HOXC8 HOXC9 HOXD10 HOXD12 HOXD13 HOXD3 HOXD9 HPN HPS1 HRAS HSD11B2 HSF1 HSP90AA1 HSPG2 HTATIP2 HTR2A HTR7 HTRA1 HTT IBSP ICMT ID1 IFNG IFT57 IFT88 IGF1 IGF1R IGF2BP1 IGFBP2 IGFBP3 IGFBP5 IHH IKBKB IKBKG IL10 IL10RA IL11 IL13 IL17A IL1A IL1B IL2 IL4 IL4R IL6 IL6R IL9 ILF2 ING1 ING2 INHA INHBA INHBB INS IPMK IPO9 IQANK1 IQGAP2 IRF2BP1 IRS1 ISLR ITCH ITGA1 ITGA11 ITGA3 ITGA5 ITGAV ITGB1 ITGB3 ITGB5 ITGB6 JAK2 JUN JUNB KAT5 KCNJ10 KCNJ5 KCNK2 KCNK9 KCNMA1 KCP KDM1A KDM2B KDM3B KDM6A KDR KIF26B KIF3B KIFAP3 KISS1 KL KLF10 KLF11 KLF15 KLF2 KLF4 KLKB1 KNG1 KPNA2 KRAS KRT5 L1CAM LAMA4 LAMA5 LCAT LCN2 LDLR LEF1 LEP LEPR LGALS1 LHCGR LHX1 LHX2 LIN28A LIN28B LIPE LLGL2 LMNA LMNB1 LOXL1 LPA LPAR1 LPAR5 LPL LRP1 LRP4 LRP6 LRPAP1 LTBR LY6K MACROH2A1 MAOA MAP2K1 MAP2K3 MAP2K6 MAP3K1 MAP3K12 MAP3K4 MAP3K8 MAP7 MAPK1 MAPK10 MAPK11 MAPK12 MAPK13 MAPK14 MAPK8 MAPK8IP2 MAPT MBD3 MDC1 MDM4 MECOM MECP2 MED16 MED4 MEF2B MEF2C MEF2D MEMO1 MEOX2 METTL14 MFAP4 MFGE8 MGAT4C MIA MITF MKNK1 MKX MME MMP1 MMP12 MMP2 MMP7 MMP8 MMP9 MOGS MRTFA MRTFB MSI1 MSX1 MSX2 MTDH MTG1 MYADM MYBBP1A MYC MYCN MYF6 MYL2 MYO5A MYOC MYOCD MYOD1 NAA10 NCAM1 NCF1 NCOA4 NEDD9 NEFH NET1 NEUROG1 NEUROG2 NFAT5 NFATC1 NFATC4 NFIC NFKB1 NFKBIA NFYA NFYC NGF NGFR NID1 NKX2-1 NKX3-2 NLRP2 NMB NME1 NNMT NOP2 NOS3 NOSTRIN NOTCH1 NOTCH2 NOTCH3 NOX1 NOX4 NPM1 NPPB NPR1 NPS NPVF NPY1R NR1H4 NR2E1 NR3C1 NR3C2 NR4A1 NR4A3 NRBP2 NREP NRG1 NRG2 NRL NRXN1 NSF NSUN6 NT5E NTF3 NTF4 NTRK1 NTRK2 NUDT21 NUP62 OCLN OGA OMG OMP ONECUT2 OPRM1 OSM OSTN P2RY2 PACSIN2 PARK7 PARP1 PAX3 PAX7 PAX9 PBX2 PCBP2 PCSK2 PCSK9 PDE11A PDE3B PDE5A PDGFB PDGFRA PDGFRB PECAM1 PELP1 PENK PFKP PGK1 PGR PHF2 PHF21A PIK3R1 PKD1 PKNOX1 PKP2 PLA2G5 PLAA PLAT PLAU PLCG1 PLCL1 PLCL2 PLG PLK1 PMM2 POMC POMGNT1 POSTN POU4F1 POU4F2 POU4F3 PPARD PPARG PPARGC1A PPBP PPIF PPP1CA PPP1R3A PPY PRCC PRDM16 PRKAA1 PRKAA2 PRKCA PRKCB PRKCD PRKCE PRKG1 PRKG2 PRL PRNP PROC PRPH2 PRR13 PRRX1 PRRX2 PSEN1 PSMB11 PTEN PTF1A PTGER1 PTGES PTGS2 PTH PTH1R PTHLH PTK2 PTP4A1 PTPN3 PTPN9 PTX3 QKI RAB4A RAB5B RAC1 RAF1 RALBP1 RAMP3 RANBP9 RARA RARB RARG RASSF1 RAX RBL1 RBM39 RCAN1 RCE1 RCOR1 RCOR2 RELA REN REST RET RETN RETNLB RFX1 RFX5 RGS4 RHO RHOA RHOB RLIM RNASEL RNF11 ROBO1 ROCK1 ROR1 RPGRIP1L RSPO3 RUNX2 RUSC2 RXRA S100A10 S100A14 S100A4 S100A8 S100A9 S1PR2 S1PR3 S1PR4 SART1 SAV1 SBDS SCD SCGB3A2 SCGN SCN7A SCNN1G SCUBE3 SDCBP SEMA7A SERPINA3 SERPINF1 SERPINH1 SETD2 SF1 SFRP1 SFRP2 SFTPA1 SGCD SGK1 SGMS2 SH3GL1 SHC1 SHH SHOX2 SIM1 SIN3A SLC18A2 SLC18A3 SLC1A2 SLC22A5 SLC25A33 SLC2A1 SLC2A4RG SLC52A1 SLC6A3 SLC9A1 SMAD1 SMAD2 SMAD3 SMAD4 SMAD5 SMAD6 SMAD7 SMARCA4 SMARCB1 SMARCD3 SMURF2 SNAI1 SNAI2 SNCA SNCB SOD1 SOD2 SOST SOX1 SOX10 SOX15 SOX17 SOX2 SOX3 SOX5 SOX7 SOX9 SP1 SP100 SP2 SP3 SPARC SPDEF SPHK1 SPINT1 SPOCK1 SPP1 SPR SPRY1 SPTLC2 SRC SRF STAT1 STAT3 STAT5B STAT6 STEAP3 STK11 STK40 STXBP1 STXBP2 SUB1 SUCNR1 SUCO SURF1 TAAR1 TAC1 TAC4 TACR1 TAF4 TAX1BP3 TBC1D16 TBX5 TBXAS1 TBXT TCF20 TCF7L2 TEAD1 TEAD2 TEAD3 TEAD4 TERT TFAP2A TFAP2C TGFA TGFB1 TGFB1I1 TGFB2 TGFB3 TGFBR1 TGFBR2 TGFBR3 TH THBS1 THBS4 THRA THRB THY1 TIMP1 TIMP2 TIMP3 TINCR TLX3 TMC6 TMC8 TMPO TNC TNF TNFRSF11B TNFRSF1B TNFRSF6B TNFSF13B TNS4 TOR1A TP53 TP63 TP73 TPM3 TRAF2 TRAF3IP2 TRAM2 TREM2 TRH TRIM28 TRPV4 TSC2 TSC22D3 TSHZ3 TSPO TTC7A TWIST1 UBA1 UBE2I UBE2V1 UBR1 UBR2 UCN UCN2 ULK4 UPF2 USP1 VAX1 VCAN VEGFA VGLL3 VHL VIPAS39 VLDLR VPS25 VPS45 VPS54 VTN WASHC1 WDTC1 WFDC1 WNT3A WNT5A WNT5B WNT7B WT1 WWTR1 XDH XPA YAP1 YBX1 YOD1 YWHAB YY1 ZAP70 ZBTB18 ZEB1 ZFYVE16 ZIC2 ZMYND10 ZNF407 ZNF503

Column: 41398_2023_2397_MOESM4_ESM.xlsx-No_Chemicals-Upstream_Regulator
Caption: (excluding exogenous toxicants, drugs, and reagents) were ranked in order of significance (Data File **S3**)  Supplementary Data File S3
Genes (998): ABCA1 ABCB4 ACE ACE2 ACHE ACKR3 ACP1 ACSL4 ACTN4 ACVR1 ACVR1C ADAM10 ADAM12 ADAM17 ADAMTS13 ADAMTS18 ADAMTS5 ADCYAP1 ADH5 ADIPOQ ADIPOR1 ADM ADM2 ADORA2A ADRB1 ADRB2 AEBP1 AFM AFP AGER AGR2 AGT AGTR1 AGXT AHCTF1 AHR AIF1 AIMP2 AIP AIRE AKT1 ALDH1A2 ALG10 ALG5 ALG6 ALG8 ALK ALOX12 ALYREF AMOT AMOTL1 AMOTL2 ANGPT1 ANGPT2 ANKS1A ANXA1 AP3M2 APC APLP2 APOE APOM APP AQP1 ARAP1 ARHGAP24 ARHGAP31 ARHGAP5 ARHGDIA ARHGEF17 ARHGEF28 ARRB1 ARRB2 ARSB ASCL1 ASXL2 ATF4 ATG7 ATN1 ATP1A2 ATP2B2 B4GALNT1 BAG6 BAP1 BATF2 BCL2 BCL2L1 BCOR BDKRB2 BDNF BGN BIRC5 BLOC1S5 BMAL1 BMP1 BMP10 BMP2 BMP4 BMP6 BMP7 BMPR2 BMX BOC BRAF BRD2 BRD4 BTBD7 C1QA C3AR1 C5AR1 C9 CACNA1C CALCA CALR CAMK4 CASZ1 CAV1 CBFB CBL CCL1 CCL2 CCL7 CCN1 CCN2 CCN3 CCN5 CCR1 CCR2 CD163 CD247 CD36 CD38 CD4 CD44 CD81 CD82 CDC42 CDK5R1 CDKN1B CDKN2A CDON CEBPA CFB CHADL CHMP6 CHRM1 CHRM3 CHUK CKAP4 CLDN7 CLEC11A CLK1 CLK4 CLOCK CMA1 CNR1 CNTF CNTNAP2 COL14A1 COL18A1 COL1A1 COL1A2 COL4A3 COL5A1 COL9A1 COLGALT1 COLQ COMMD5 COMMD9 COMP COP1 COX7A2 CPE CPLX1 CPLX2 CR1L CREB1 CREBBP CREM CRH CRTAP CRTC1 CRY1 CRY2 CRYAB CSF2 CTBP1 CTNNB1 CTSG CUL3 CX3CL1 CX3CR1 CXCL12 CXCL5 CXCL8 CXCR4 CYBB CYP11B1 CYP46A1 DAG1 DAXX DBH DCN DDIT3 DDR1 DDR2 DEGS1 DGKE DHCR24 DHH DICER1 DIRAS3 DKC1 DLC1 DLG4 DMD DNAH8 DNAJA4 DNAJC3 DNM2 DOCK3 DPP3 DPP4 DRD1 DRD2 DRD3 DSCAM DSCAML1 DSP DSPP DTNBP1 DYNLRB1 EAF1 EAF2 EDN1 EDNRA EFEMP1 EFEMP2 EGF EGFR EGR1 EGR2 EHF EIF2B5 EIF4E2 ELF3 ELK3 ELOVL3 EMX1 EN1 ENC1 ENG ENTPD2 ENTPD5 EOMES EPAS1 EPGN EPHB1 EPHB4 EPRS1 ERBB2 ERBB3 ERBB4 ERF ERG ESR1 ESR2 ESRRA ETV5 EZH2 EZR F10 F2 F2R F3 F7 FA2H FAIM2 FAS FBLIM1 FBLN2 FBN1 FBXO25 FCHSD2 FEV FGB FGF1 FGF10 FGF14 FGF2 FGF21 FGF23 FGF4 FGF7 FGF8 FGF9 FGFR1 FGFR2 FGFR3 FGFR4 FKBP10 FKBP5 FKRP FLCN FMR1 FN1 FOS FOSB FOSL1 FOSL2 FOXA1 FOXA2 FOXC1 FOXD1 FOXK2 FOXO1 FOXO3 FOXO4 FREM2 FRZB FST GAB2 GABBR1 GABRG2 GAD1 GAK GATA4 GATA6 GBX2 GDF10 GDF11 GDF15 GDF2 GDF3 GDF9 GDNF GHRL GIP GIPC1 GJA1 GLI1 GLI3 GLIS2 GMNN GNA12 GNAQ GNAS GNRHR GPHA2 GPHB5 GPR4 GPR87 GPX6 GRAP GREB1 GREM1 GRIN1 GRIN3A GRIP1 GRN GSN GSTO1 GSTZ1 GTF2I H2AX HAND2 HAO1 HAX1 HCAR1 HCRT HDAC1 HDAC2 HDAC4 HDAC5 HDAC6 HDAC8 HDGF HGF HGS HIC1 HIF1A HIPK2 HLTF HMG20B HMGA1 HMGB1 HMGCR HMOX1 HNF1B HNF4A HNRNPA2B1 HOXA10 HOXA11 HOXA4 HOXA5 HOXB5 HOXC4 HOXC6 HOXC8 HOXC9 HOXD10 HOXD12 HOXD13 HOXD3 HOXD9 HPN HPS1 HRAS HSD11B2 HSF1 HSP90AA1 HSPG2 HTATIP2 HTR2A HTR7 HTRA1 HTT IBSP ICMT ID1 IFNG IFT57 IFT88 IGF1 IGF1R IGF2BP1 IGFBP2 IGFBP3 IGFBP5 IHH IKBKB IKBKG IL10 IL10RA IL11 IL13 IL17A IL1A IL1B IL2 IL4 IL4R IL6 IL6R IL9 ILF2 ING1 ING2 INHA INHBA INHBB INS IPMK IPO9 IQANK1 IQGAP2 IRF2BP1 IRS1 ISLR ITCH ITGA1 ITGA11 ITGA3 ITGA5 ITGAV ITGB1 ITGB3 ITGB5 ITGB6 JAK2 JUN JUNB KAT5 KCNJ10 KCNJ5 KCNK2 KCNK9 KCNMA1 KCP KDM1A KDM2B KDM3B KDM6A KDR KIF26B KIF3B KIFAP3 KISS1 KL KLF10 KLF11 KLF15 KLF2 KLF4 KLKB1 KNG1 KPNA2 KRAS KRT5 L1CAM LAMA4 LAMA5 LCAT LCN2 LDLR LEF1 LEP LEPR LGALS1 LHCGR LHX1 LHX2 LIN28A LIN28B LIPE LLGL2 LMNA LMNB1 LOXL1 LPA LPAR1 LPAR5 LPL LRP1 LRP4 LRP6 LRPAP1 LTBR LY6K MACROH2A1 MAOA MAP2K1 MAP2K3 MAP2K6 MAP3K1 MAP3K12 MAP3K4 MAP3K8 MAP7 MAPK1 MAPK10 MAPK11 MAPK12 MAPK13 MAPK14 MAPK8 MAPK8IP2 MAPT MBD3 MDC1 MDM4 MECOM MECP2 MED16 MED4 MEF2B MEF2C MEF2D MEMO1 MEOX2 METTL14 MFAP4 MFGE8 MGAT4C MIA MITF MKNK1 MKX MME MMP1 MMP12 MMP2 MMP7 MMP8 MMP9 MOGS MRTFA MRTFB MSI1 MSX1 MSX2 MTDH MYADM MYBBP1A MYC MYCN MYF6 MYL2 MYO5A MYOC MYOCD MYOD1 NAA10 NCAM1 NCF1 NCOA4 NEDD9 NEFH NET1 NEUROG1 NEUROG2 NFAT5 NFATC1 NFATC4 NFIC NFKB1 NFKBIA NFYA NFYC NGF NGFR NID1 NKX2-1 NKX3-2 NLRP2 NMB NME1 NNMT NOP2 NOS3 NOSTRIN NOTCH1 NOTCH2 NOTCH3 NOX1 NOX4 NPM1 NPPB NPR1 NPS NPVF NPY1R NR1H4 NR2E1 NR3C1 NR3C2 NR4A1 NR4A3 NRBP2 NREP NRG1 NRG2 NRL NRXN1 NSF NSUN6 NT5E NTF3 NTF4 NTRK1 NTRK2 NUDT21 NUP62 OCLN OGA OMG OMP ONECUT2 OPRM1 OSM OSTN P2RY2 PACSIN2 PARK7 PARP1 PAX3 PAX7 PAX9 PBX2 PCBP2 PCSK2 PCSK9 PDE11A PDE3B PDE5A PDGFB PDGFRA PDGFRB PECAM1 PELP1 PENK PFKP PGK1 PGR PHF2 PHF21A PIK3R1 PKD1 PKNOX1 PKP2 PLA2G5 PLAA PLAT PLAU PLCG1 PLCL1 PLCL2 PLG PLK1 PMM2 POMC POMGNT1 POSTN POU4F1 POU4F2 POU4F3 PPARD PPARG PPARGC1A PPBP PPIF PPP1CA PPP1R3A PPY PRCC PRDM16 PRKAA1 PRKAA2 PRKCA PRKCB PRKCD PRKCE PRKG1 PRKG2 PRL PRNP PROC PRPH2 PRR13 PRRX1 PRRX2 PSEN1 PSMB11 PTEN PTF1A PTGER1 PTGES PTGS2 PTH PTH1R PTHLH PTK2 PTP4A1 PTPN3 PTPN9 PTX3 QKI RAB4A RAB5B RAC1 RAF1 RALBP1 RAMP3 RANBP9 RARA RARB RARG RASSF1 RAX RBL1 RBM39 RCAN1 RCE1 RCOR1 RCOR2 RELA REN REST RET RETN RETNLB RFX1 RFX5 RGS4 RHO RHOA RHOB RLIM RNASEL RNF11 ROBO1 ROCK1 ROR1 RPGRIP1L RSPO3 RUNX2 RUSC2 RXRA S100A10 S100A14 S100A4 S100A8 S100A9 S1PR2 S1PR3 S1PR4 SART1 SAV1 SBDS SCD SCGB3A2 SCGN SCN7A SCNN1G SCUBE3 SDCBP SEMA7A SERPINA3 SERPINF1 SERPINH1 SETD2 SF1 SFRP1 SFRP2 SFTPA1 SGCD SGK1 SGMS2 SH3GL1 SHC1 SHH SHOX2 SIM1 SIN3A SLC18A2 SLC18A3 SLC1A2 SLC22A5 SLC25A33 SLC2A1 SLC2A4RG SLC52A1 SLC6A3 SLC9A1 SMAD1 SMAD2 SMAD3 SMAD4 SMAD5 SMAD6 SMAD7 SMARCA4 SMARCB1 SMARCD3 SMURF2 SNAI1 SNAI2 SNCA SNCB SOD1 SOD2 SOST SOX1 SOX10 SOX15 SOX17 SOX2 SOX3 SOX5 SOX7 SOX9 SP1 SP100 SP2 SP3 SPARC SPDEF SPHK1 SPINT1 SPOCK1 SPP1 SPR SPRY1 SPTLC2 SRC SRF STAT1 STAT3 STAT5B STAT6 STEAP3 STK11 STK40 STXBP1 STXBP2 SUB1 SUCNR1 SUCO SURF1 TAAR1 TAC1 TAC4 TACR1 TAF4 TAX1BP3 TBC1D16 TBX5 TBXAS1 TBXT TCF20 TCF7L2 TEAD1 TEAD2 TEAD3 TEAD4 TERT TFAP2A TFAP2C TGFA TGFB1 TGFB1I1 TGFB2 TGFB3 TGFBR1 TGFBR2 TGFBR3 TH THBS1 THBS4 THRA THRB THY1 TIMP1 TIMP2 TIMP3 TINCR TLX3 TMC6 TMC8 TMPO TNC TNF TNFRSF11B TNFRSF1B TNFRSF6B TNFSF13B TNS4 TOR1A TP53 TP63 TP73 TPM3 TRAF2 TRAF3IP2 TRAM2 TREM2 TRH TRIM28 TRPV4 TSC2 TSC22D3 TSHZ3 TSPO TTC7A TWIST1 UBA1 UBE2I UBE2V1 UBR1 UBR2 UCN UCN2 ULK4 UPF2 USP1 VAX1 VCAN VEGFA VGLL3 VHL VIPAS39 VLDLR VPS25 VPS45 VPS54 VTN WASHC1 WFDC1 WNT3A WNT5A WNT5B WNT7B WT1 WWTR1 XDH XPA YAP1 YBX1 YOD1 YWHAB YY1 ZAP70 ZBTB18 ZEB1 ZFYVE16 ZIC2 ZMYND10 ZNF407 ZNF503

Column: 41398_2023_2397_MOESM3_ESM.xlsx-ECM_Molecular_Functions-GENE_SYMBOL
Caption: and NCBI Gene databases helped categorize genes not identified in these sources (Data File **S2**)  Supplementary Data File S2
Genes (126): A2M ADAMTS1 ADAMTS17 ADAMTS19 ADAMTS6 ADAMTS9 ADAMTSL3 ADAMTSL4 AEBP1 AHSG ANGPTL4 ANGPTL7 ANXA1 ANXA11 ANXA2 ANXA4 ANXA6 APOE ASPN BCAM BCAN BGN BMP7 CCBE1 CCDC80 CCN1 CCN2 CLU COL11A1 COL12A1 COL18A1 COL1A1 COL1A2 COL21A1 COL2A1 COL3A1 COL4A5 COL4A6 COL5A1 COL5A3 COL6A2 COL6A3 COL8A2 COL9A1 COL9A2 COL9A3 COLEC12 COLQ CTSH DCN ECM2 EDIL3 EFEMP1 EGFL6 F12 F2 F3 FBLN1 FBLN5 FBN1 FGFR2 FREM1 FREM2 GPC5 GPC6 GREM1 HAPLN3 HTRA1 ICAM1 IGFBP7 IHH ITGB4 LAMA2 LAMA3 LAMB1 LAMB2 LAMC1 LGALS3 LOX LOXL1 LRIG3 LRRN2 LRRTM1 LRRTM3 LTBP1 LTBP3 MATN2 MFAP4 MFGE8 MGP MMP14 MMP17 MMP2 MMP21 NDP NID2 NTN1 OGN P3H2 PCSK6 S100A10 SDC2 SEMA3B SERPINA3 SERPINB6 SERPINE1 SERPINF1 SFRP1 SHH SOD3 SPARC SPON2 SRPX2 SULF1 TFPI2 TGFBI TGFBR3 THBS1 TIMP3 TNFRSF11B TRIL USH2A VWC2 WNT11 WNT4 WNT7A

Column: 41398_2023_2397_MOESM3_ESM.xlsx-Synapse_Molecular_Functions-SYMBOL
Caption: and NCBI Gene databases helped categorize genes not identified in these sources (Data File **S2**)  Supplementary Data File S2
Genes (166): ACTN1 ADGRV1 AMPH ANK1 ANXA1 APBA1 APBA2 APOE ARRB1 ASIC2 ATP1A2 ATP2B2 ATP2B3 BCAN BCAS1 C4A C4B CACNG2 CADPS2 CALY CAMK2N1 CBLN3 CCK CDH9 CHRM2 CHRNA2 CHRNA4 CLU COL4A5 CPLX1 CPLX3 CRYAB CSPG5 DLGAP2 DNMBP DRD2 DRP2 DSCAM EGFR EPHA4 FAIM2 FAM107A FGFR2 GABRD GABRE GABRR1 GLRA1 GLRA2 GLRA3 GNG3 GNRH1 GPC6 GRIA4 GRID1 GRIN2A GRIN2D GRM7 HTR1D HTR1E HTR2C IL1RAPL1 INA ITPR1 KCNJ4 KCNK1 KCNK2 KCNK3 KCNMB1 KCNN1 KCNN2 LAMA2 LAMB2 LAMP5 LGI1 LGI3 LHFPL4 LRFN1 LRFN4 LRFN5 LRRTM1 LRRTM3 LY6H LYN LYPD1 MME MUSK MYCBPAP MYH9 NAAA NEFL NQO1 NSG1 NTS OLFM3 OPRM1 OTOF P2RX3 P2RX5 P2RX6 PAK5 PALMD PCDH15 PDE4B PDLIM5 PDYN PMCH PNOC PPFIA2 PPFIBP2 PPM1H PPP1R1B PRNP PSD2 PTK2B RAB3A RAB3C ROR1 SEPTIN6 SH2D5 SH3GL3 SIPA1L1 SLC12A4 SLC17A8 SLC18A3 SLC1A6 SLC2A4 SLC30A3 SLC32A1 SLC4A10 SLC5A7 SLC6A5 SLC8A2 SLC8A3 SLITRK2 SLITRK3 SNAP25 SNCG SNPH SNTA1 SNTB1 SPARC SPTBN2 SRPX2 STX11 SV2C SVOP SYNC SYNGR2 SYP SYPL1 SYT10 SYT12 SYT13 SYT2 SYT4 SYT6 TAC1 TANC1 TH TUBB2B TULP1 USH2A VWC2 WASF2 WNT3A WNT7A

Column: 41398_2023_2397_MOESM3_ESM.xlsx-Matricellular_Proteins-MCP_ID
Caption: and NCBI Gene databases helped categorize genes not identified in these sources (Data File **S2**)  Supplementary Data File S2
Genes (37): ADAMTS1 ADAMTS17 ADAMTS19 ADAMTS6 ADAMTS9 ADAMTSL3 ADAMTSL4 ASPN BCAN BGN CCN1 CCN2 CCN3 DCN ECM2 FBLN1 FBLN5 GPC5 GPC6 LAMA2 LAMA3 LAMB1 LAMB2 LAMC1 LGALS3 MGP MMP14 MMP17 MMP2 MMP21 OGN SDC2 SERPINE1 SERPINF1 SPARC SPON2 THBS1
